Paper: PMC10199564
Gene lists read by software from the paper's tables and supplementary files (Rummagene). Names were converted to human gene symbols, whatever the organism studied; row order is not kept.

Column: 12967_2023_4136_MOESM1_ESM.docx-1-Gene
Caption: Hanyin Biotechnology Limited Company (China), and the shRNA sequences are listed in Additional file **1**  Additional file 1: Figure S1. Knockdown of CEBPG inhibited OC migration. Figure S2. CEBPG plays a crucial role in regulating ferroptosis in OC. Figure S3. The knockdown of CEBPG inhibited OC progression partially by reducing SLC7A11 expression and activating ferroptosis. Figure S4. CEBPG promoted the progression of OC in vivo. Table S1. The shRNA sequences targeting CEBPG. Table S2. Primer sequence
Genes (5): CEBPG, SLC7A11, GAPDH, GPX4, VDAC3
